Paper: PMC3503813
Gene lists read by software from the paper's tables and supplementary files (Rummagene). Names were converted to human gene symbols, whatever the organism studied; row order is not kept.

Column: 1742-2094-9-215.nxml--Gene_Symbol
Caption: for the whole cohort and for the cohort of RRMS patients in relapse (Table **5**)  Correlations between cytokine and cell type marker expression in cerebrospinal fluid cellsRCD3dCD14CD19CD56
Genes (19): EBI3 LTA IL10 TGFB1 NCAM1 CD19 IL15 IL1B IFNG GAPDH LTB PRF1 IL7 TNF CD14 IL18 IL12A IL1RN IL27

Column: 1742-2094-9-215.nxml--Unnamed_0; 1742-2094-9-215.pdf-10-Unnamed_0
Caption: for the whole cohort and for the cohort of RRMS patients in relapse (Table **5**)  Correlations between cytokine and cell type marker expression in cerebrospinal fluid cellsRCD3dCD14CD19CD56
Genes (8): IL10 IL7 IL1B IL12A LTB LTA IL15 IFNG
